Source: Rummagene, which extracts columns of genes from supplementary tables. Genes are given as human symbols even where the study used another organism, and not in the table's order.

Genes (15): APOL3 CARD11 CD274 CLMP F11R H2AC21 ICE2 IFIT1 IFNAR2 MAPK13 PAX4 PVR TDRD10 TPM1 VPS41
Column: pone.0129652.pdf-1-Unnamed_3

Genes (13): CARD11 CCL2 CD47 CSF1 GAPDH ICAM1 IL10 KDR MMP2 PDE5A PTGS2 TEK VEGFA
Column: pone.0129652.s002.xls-Table_A-Unnamed_1
Caption: were based on the entire coding region for each gene (see Table A in **S2 File**)  Supporting Tables.(XLS)  Click here for additional data file

Paper: PMC4482638
